Paper: PMC10715419
Source: Rummagene, which extracts columns of genes from supplementary tables. Genes are given as human symbols even where the study used another organism, and not in the table's order.

Column: DataSheet2.XLSX-1_Proteins-Unnamed_22
Caption: Click here for additional data file
Genes (522): A2M ACE ACTA1 ACTB ACTG1 ACTN1 ACTN4 ADAMDEC1 ADAMTS13 ADAMTSL2 ADAMTSL4 ADGRF5 ADIPOQ AGT ALB ALCAM ALDOA ALDOB ANG ANGPTL3 ANGPTL6 ANK1 ANK2 ANPEP ANTXR2 ANXA2 AOC3 APCS APMAP APOA2 APOC1 APOC2 APOC3 APOC4 APOD APOF APOL1 APOM APP ARHGDIA ATP1A1 ATP2A3 ATP2B2 ATP5F1A ATP6V1G2 ATRN AXL AZGP1 B2M B4GALT1 BASP1 BCAM BCHE BIN2 BPNT2 BST1 BTD C1QA C1QB C1QC C1R C1RL C1S C1orf56 C2 C4B C4BPB C6 C7 C8A C8B C8G C9 CA2 CA3 CACNA2D1 CADM3 CALD1 CALR CAMK2A CAMP CAP1 CAPN1 CAPZA1 CAT CAVIN2 CCDC97 CCL5 CCN5 CCT2 CD14 CD163 CD248 CD44 CD55 CD59 CD5L CD93 CD99 CDC42 CDH1 CDH13 CDH2 CDH5 CELSR2 CETP CFB CFD CFH CFHR1 CFHR2 CFHR3 CFHR4 CFHR5 CFL1 CFP CHGA CHGB CHI3L1 CHL1 CIRBP CISD1 CLTC CNDP1 CNN2 CNP CNTN1 COL18A1 COL1A2 COL5A1 COL5A2 COL6A2 COL6A3 COLEC11 CORO1A CORO1C COTL1 COX6B1 CPB2 CPN2 CRHBP CRISP3 CRP CRTAC1 CS CSPG4 CST3 CST6 CSTB CTBS CTSB CTSD CTSF CTSS CTSZ CTTN DAG1 DBH DBNL DDAH1 DEFA3 DNM1 DPP4 DPYSL2 DSC1 DSG2 ECM1 EEF1A2 EFEMP1 EFEMP2 EFNA1 EHD1 EMCN EMILIN1 ENDOD1 ENO1 ENPP2 EPHA1 ESAM EXT1 F10 F11 F11R F12 F13A1 F7 F9 FABP3 FABP4 FAM20C FAM3C FBLN5 FBN1 FCGBP FCGR2A FCGR3A FCGR3B FCN2 FCN3 FERMT3 FETUB FGB FGFBP2 FGG FGL1 FKBP1A FLNA FLT4 FN1 FSTL1 FTL FUS GALNT2 GANAB GAPDH GDF2 GFAP GGH GLIPR2 GMFG GNAO1 GNB2 GNPTG GOT1 GP1BA GP1BB GPLD1 GPX3 GRXCR2 GSR H1-4 H2AC14 H2BC13 H3C15 H4C1 H6PD HABP2 HBD HEG1 HLA-A HLA-B HLF HMCN2 HP HPR HPSE HPX HRG HSP90AA1 HSP90AB1 HSP90B1 HSPA5 HSPA8 HSPB1 HSPB6 HSPD1 HSPG2 HTRA1 HYOU1 ICAM1 IGF1 IGF2 IGF2R IGFALS IGFBP2 IGFBP3 IGFBP4 IGFBP5 IGFBP6 IGFBP7 IGL IGLL1 IGLL5 IL1RAP IL6R IL6ST ILK ISLR ITGA2B ITGB3 ITIH3 JCHAIN KIT KLK6 KLKB1 KNG1 LAMB1 LAMB2 LAMC1 LBP LCAT LCP1 LDHB LGALS1 LGALS3 LGALS3BP LGALSL LILRA2 LILRB5 LIMS1 LOC102724971 LOX LPA LRFN1 LRG1 LRP1 LSR LTA4H LTBP2 LTF LYVE1 LYZ MADCAM1 MAN1A1 MAN2A1 MANF MAP2 MASP1 MASP2 MB MBL2 MBP MCAM MDH1 MDH2 MEGF8 MFAP5 MGAT1 MGP MIF MINPP1 MMP2 MMP9 MMRN1 MMRN2 MRC1 MRC2 MSN MST1 MYH7 MYL1 MYL12A MYL6 MYOC NAP1L1 NCAM1 NCAM2 NDUFA11 NEFL NENF NID1 NNT NOTCH2 NOTCH3 NPTX1 NRCAM NRGN NRP1 NRP2 NUCB1 OAF OGN OLFM1 ORM1 ORM2 P4HB PAPLN PARVB PCDH18 PCOLCE PCSK9 PCYOX1 PDIA3 PDLIM1 PEAR1 PEBP1 PEBP4 PF4 PF4V1 PGD PGK1 PHB1 PI16 PI3 PIGR PKM PLA2G2A PLA2G7 PLEC PLIN3 PLIN4 PLTP PLXDC1 PLXDC2 PON1 PON3 PPBP PPIA PPIF PRAP1 PRDX1 PRDX2 PRG2 PRG4 PRKCSH PROC PROZ PTGDS PTPRF PTPRG PTPRS PVR PZP QSOX1 RAB10 RAC2 RAP1B RARRES2 RBP4 RECK REG3A RETN RNASE1 RNASE2 RNASE4 RNASET2 ROBO4 S100A8 S100A9 SAA1 SAA2 SAA4 SBSN SELENOP SELL SERPINA1 SERPINA10 SERPINA3 SERPINA4 SERPINA5 SERPINA6 SERPINC1 SERPING1 SH3BGRL3 SH3GL2 SHBG SIGLEC14 SIRPB1 SLC2A3 SLC38A10 SLC3A2 SLPI SOD1 SOD2 SOD3 SPARC SPARCL1 SPINK5 SPP2 SPTAN1 SSC5D STAB1 STOM STX1B STXBP1 SUSD5 SVEP1 SYN1 SYNJ1 TAGLN2 TALDO1 TBCA TDRD9 TERB1 TFPI TFRC TGFBI TGFBR3 TGOLN2 THBS4 THY1 TIMP1 TIMP2 TKT TLN1 TNC TNXB TOPAZ1 TPI1 TPM1 TPM3 TPM4 TREML1 TTR TUBA1A TUBA4A TUBB TUBB2A TUBB4A TUBB4B TXN TXNDC5 UCHL1 VASN VASP VCAM1 VCL VCP VGF VIM VSIG4 VWF YWHAB YWHAE YWHAG YWHAH YWHAZ ZBED8 ZC3H12B ZNF528 ZNF879 ZYX
